Paper: PMC11266062
Gene lists read by software from the paper's tables and supplementary files (Rummagene). Names were converted to human gene symbols, whatever the organism studied; row order is not kept.

Column: fcell-12-1417502.nxml-TABLE_1-Enzyme
Genes (23): ATM, CAMK4, CDK6, CHEK1, CHKA, CSNK2A1, FBXW2, ILK, ING4, JMJD6, NSD1, OGT, PARP1, PRKG1, PRMT5, PRRT2, RNF182, RPS6KA1, RPS6KA4, RPS6KA5, SETD6, SOCS1, TRAF7
